Paper: PMC12241458
Gene lists read by software from the paper's tables and supplementary files (Rummagene). Names were converted to human gene symbols, whatever the organism studied; row order is not kept.

Column: 41419_2025_7810_MOESM1_ESM.docx-2-Gene
Genes (8): CXCL8, IGFBP6, IL1A, LAMC2, MMP1, MMP10, TNF, TNFAIP3

Column: 41419_2025_7810_MOESM1_ESM.docx-3-Genes
Genes (11): CXCL8, DKK1, ERO1A, JPT1, LCN2, PLAAT4, PLCG2, PSCA, SELENOF, SELENOP, SNCG
